Paper: PMC9185956
Gene lists read by software from the paper's tables and supplementary files (Rummagene). Names were converted to human gene symbols, whatever the organism studied; row order is not kept.

Column: 12885_2022_9662_MOESM1_ESM.xlsx-S6-Table_S6_The_results_of_univariate_regression_analysis
Caption: further prognostic signature establishment. The “limma” R package with a false discovery rate < 0.0**5**  Additional file 1
Genes (255): ACAD10, ACAP1, ACTB, ADA, ADAMTS3, ADAP2, AGAP2, AIRIM, AKNA, AKR1B1, AKT2, AP1B1, AP3S2, APOL4, APOL5, ARHGEF37, ARMCX6, ARPC2, AS3MT, ATF7IP2, ATP13A2, ATP1B3, ATP2A3, BATF, BCAT1, BCL11A, BCL2L13, BRWD1, C11orf21, C16orf54, C1QA, C1QB, C1QC, CAMK4, CARD9, CASP5, CCDC136, CCDC142, CCR7, CD209, CD247, CD40LG, CD5, CD58, CD6, CD68, CD69, CD79B, CD96, CIBAR2, CLEC4F, CLEC5A, CLTCL1, CMTM7, CNR2, COQ5, COQ7, CPVL, CR1L, CSF1, CSF3R, CTSC, CYP2D6, DCAF8, DENND1C, DGKZ, DHX58, DIS3L, DNAJC21, DTHD1, DUSP18, DUSP26, E2F4, EHD1, EID3, ELF4, ENOSF1, ERI2, ETS1, EXTL2, F7, FABP5, FAM185A, FAM47E, FCER1G, FCGR2A, FCGR3A, FKBP6, FLT3, FSCN1, FUCA1, FYN, GAL3ST4, GAN, GDF7, GIMAP1, GIMAP6, GIMAP7, GPR171, GPR18, GPR34, GPR82, GPR84, GUCA1B, GZMH, HIVEP3, HMOX1, ICAM3, IFI30, IFIT5, IL15RA, IL18RAP, IMPDH1, ITGAM, ITGB7, ITK, KCNA3, KCNJ14, KLHL15, KLHL27, KLRB1, LAX1, LCMT2, LDLR, LGALS3, LGMN, LHFPL2, LIMK1, LOX, LOXL3, LPXN, LRP10, MAN2C1, MAP3K9, MAP7D1, MED15, MEI1, MSC, MSL3, MSN, MTRF1, NCF2, NCR3, NEIL1, NLRC3, NLRP6, NOD2, OGFRL1, OPTN, ORC4, P2RY6, P2RY8, PAN2, PARD6B, PARP15, PARP16, PARP9, PCYOX1L, PECR, PGAP3, PGLYRP4, PIGP, PIK3IP1, PIP4K2A, PITX2, PLA2G7, PLAUR, PLB1, PLBD1, PLEKHM2, PLIN5, POFUT1, PRKCH, PRPF40B, PTGES, PTGS1, PTH, PTPRE, PTPRO, PYDC1, RAB38, RAB3IL1, RAB42, RAP2B, RASA3, RBM11, RELT, RFX1, RHOG, RLN2, RNF19B, RYR1, S100A11, S1PR4, SAMD3, SCIN, SCML4, SDC3, SEC16B, SFT2D1, SGTB, SH3BGRL3, SHISA5, SIDT1, SIGLEC9, SIK2, SLA2, SLAMF1, SLAMF6, SLC24A4, SLC29A3, SLC37A2, SLC7A7, SLFN11, SNX6, ST6GALNAC4, STAC, STAT4, STYX, TADA2B, TAF4B, TBC1D24, TBX21, TCN2, TDRD6, TDRD7, TGFB1, TLR2, TMEM129, TMEM165, TMEM17, TMEM217, TMEM71, TMSB4X, TRAF3, TRAF3IP3, TRANK1, TRPM2, TSPAN32, TTC16, TTC39B, TYROBP, UBA7, UBXN2A, UGGT2, VSIG4, XAF1, XCR1, ZC3HAV1, ZCCHC18, ZNF181, ZNF469, ZNF546, ZNF831, ZSCAN21

Column: 12885_2022_9662_MOESM1_ESM.xlsx-S7-Table_S7_The_results_of_multivariate_regression_analysis
Caption: further prognostic signature establishment. The “limma” R package with a false discovery rate < 0.0**5**  Additional file 1
Genes (11): AS3MT, BRWD1, DHX58, EID3, FCER1G, FYN, IL18RAP, KLRB1, PECR, RNF19B, UBXN2A
